Paper: PMC3192667
Gene lists read by software from the paper's tables and supplementary files (Rummagene). Names were converted to human gene symbols, whatever the organism studied; row order is not kept.

Column: 1755-8794-4-68-S2.XLS-Table_S1-Unnamed_3
Caption: hybridization for DNA capturing followed by Illumina sequencing of the "whole Exome" target region (5**2**)  Additional file 2Tables S1-S3  Click here for file
Genes (1022): AADAC, ABCC4, ABCC8, ABHD12, ACOX1, ACP2, ACSL3, ACSM1, ACTA1, ACTB, ACTN1, ADAMTS17, ADCK2, ADH5, ADIPOQ, ADM, ADNP2, ADORA2B, AGMAT, AGR2, AGR3, AGTR2, AHR, AIG1, AIMP1, AIPL1, AK7, AKAP1, AKAP17A, AKAP9, AKR1C2, AKT1, AKT1S1, ALDH18A1, ALDH1A2, ALDH3B2, ALOX12, ALOX12B, ALOX15B, AMACR, AMELX, AMH, AMPD3, ANAPC5, ANK3, ANKH, ANO7, ANP32E, ANXA2, ANXA3, ANXA4, ANXA5, ANXA7, APC, APOC1, AQP2, AR, ARFGAP2, ARFIP1, ARHGAP29, ARHGDIB, ARID1A, ARPC4, ARPC4-TTLL3, ASAP2, ASTN2, ATF2, ATG16L1, ATL2, ATM, ATP2A2, ATP5F1A, ATP5PB, ATP5PD, ATP5PF, ATP6V1G1, AZGP1, B2M, B3GALT5, BACE2, BAG1, BAG5, BAK1, BANK1, BAX, BCL2, BCL2L1, BCL6, BCL6B, BICD1, BIRC2, BIRC3, BMP6, BMPR1B, BRAF, BRCA1, BRCA2, BRWD1, BTBD6, BTF3L4, BZW1, C10orf90, C1QTNF3, C1QTNF9B, C1orf116, CABIN1, CACNA1D, CADPS, CALCB, CALD1, CAMKK2, CAMTA2, CANT1, CASP1, CASP3, CASP7, CAV1, CAV2, CCDC149, CCDC152, CCL2, CCL20, CCND1, CCR1, CD163, CD164, CD44, CD5, CD82, CDC27, CDH1, CDH10, CDH12, CDH13, CDH18, CDH19, CDH2, CDH20, CDH7, CDH8, CDH9, CDK14, CDK2, CDK3, CDK4, CDK5, CDK6, CDK7, CDK8, CDK9, CDKN1A, CDKN1B, CDKN1C, CDKN2A, CDKN2B, CDKN2C, CDKN3, CEBPA, CELF4, CFL2, CGA, CHD8, CHEK2, CHGA, CHGB, CHRD, CHRM3, CHST1, CINP, CLDN3, CLDN8, CLN3, CLU, CNOT3, CNTF, COL1A1, COL3A1, COL6A1, COL9A2, CPA2, CPNE3, CPNE4, CPSF6, CREB3L4, CREBBP, CRIP2, CRISP3, CRYGD, CRYL1, CSDC2, CSTPP1, CTBP2, CTNNB1, CYB561A3, CYB5A, CYB5R4, CYC1, CYP11A1, CYP17A1, CYP1B1, CYREN, DAB2IP, DAPK1, DBN1, DCAF6, DDX5, DEF8, DENND1C, DES, DGKG, DHCR24, DIAPH3, DKK3, DLG2, DMPK, DNAH3, DNAJC16, DNAJC5, DNASE2B, DPY19L2, DROSHA, DSC2, DSCAM, DST, DZIP3, E2F1, E2F3, E2F8, ECE1, EDN1, EDNRA, EDNRB, EEF2, EFCAB10, EGF, EGFR, EGR1, EGR3, EHF, EIF4A2, EIF4G3, EIF5, ELAC2, ELF1, ELF2, ELF3, ELF4, ELF5, ELK1, ELK3, ELK4, ELL, ELOVL2, EMC3, EME1, EN1, ENO1, ENO2, ENO3, EP300, EPB41L4B, EPCAM, EPHA1, EPHB2, EPHX1, EPPIN, ERBB2, ERBB3, ERBB4, ERF, ERG, ERVFRD-1, ERVW-1, ESR1, ESR2, ETFDH, ETFRF1, ETS1, ETS2, ETV1, ETV2, ETV3, ETV4, ETV5, ETV6, ETV7, EVA1C, EWSR1, EXOC4, EXOC5, EXOSC3, EXOSC8, EZH1, EZH2, FAAP20, FAM107A, FAM3B, FASLG, FASN, FBXL8, FBXO10, FBXW7, FEV, FGF1, FGF10, FGF11, FGF12, FGF13, FGF14, FGF16, FGF17, FGF18, FGF19, FGF2, FGF20, FGF21, FGF22, FGF23, FGF3, FGF4, FGF5, FGF6, FGF7, FGF8, FGF9, FGFR1, FGFR2, FGFR3, FGFR4, FH, FHIT, FICD, FKBP5, FLI1, FLNA, FLNC, FLOT1, FLOT2, FN1, FNIP2, FOLH1, FOXF2, FOXO1, FOXP1, FRK, FRMD4A, FUS, GABPA, GADD45A, GALNT17, GALNT7, GAP43, GAR1, GDF15, GET1, GFAP, GFUS, GGT1, GHR, GJA1, GJB7, GLB1L2, GLCCI1, GLG1, GLI1, GLYATL1, GNL3, GNRH1, GP1BB, GPATCH8, GPR160, GPR3, GRB10, GRK1, GRP, GSAP, GSTA3, GSTP1, GTF3C6, GUSB, H3-3B, HDAC1, HDLBP, HEATR3, HEPHL1, HIF1A, HIP1, HIVEP2, HK2, HK3, HMGN1, HNRNPA2B1, HNRNPD, HOOK1, HOXA1, HOXA9, HOXB13, HPS1, HRAS, HSD17B6, HSF4, HSP90AB1, HSP90B1, HSPA1A, HSPA1L, HSPA6, HSPB1, HSPD1, HSPE1, HSPH1, HTR1E, IFNG, IFNL1, IFRD1, IFT43, IGF1, IGF1R, IGF2, IGF2R, IGFBP1, IGFBP2, IGFBP3, IGFBP4, IGFBP5, IGFBP6, IGFBP7, IL12A, IL1A, IL1B, IL2, IL24, ILK, INHA, INO80C, INPP4A, INPP4B, INS-IGF2, INSL4, INSR, IPO8, IREB2, IRS1, IRS2, IRX6, ITGA1, ITGA11, ITGA2, ITGA5, ITGA6, ITGAD, ITGB4, ITGBL1, JAG1, JAK3, JUN, KCNN2, KCTD14, KDM4A, KHDRBS3, KIAA0319L, KIAA0753, KIAA1191, KITLG, KLC1, KLF6, KLHL21, KLK1, KLK10, KLK11, KLK12, KLK13, KLK14, KLK15, KLK2, KLK3, KLK4, KLK5, KLK6, KLK7, KLK8, KLK9, KMT5B, KNG1, KRABD5, KRAS, KRT1, KRT17, KRT18, L1CAM, LAGE3, LAMC3, LARP4B, LCA5L, LEP, LGR4, LHCGR, LHX2, LMNA, LMOD1, LRFN1, LRIG1, LRP1, LRPAP1, LRRC59, LRRN1, LUC7L2, LZTS1, MACROH2A2, MAD1L1, MAF, MAOA, MAP2K4, MAP2K5, MAP3K1, MAP3K5, MAP7, MAPK1, MAPK10, MAPK11, MAPK12, MAPK13, MAPK14, MAPK15, MAPK3, MAPK4, MAPK6, MAPK7, MAPK8, MAPK9, MASP1, MBOAT2, MCCC1, MCCC2, MCEMP1, MCM7, MCTP2, MED13L, MED31, MED9, MET, MIB1, MICA, MID1, MID2, MINDY2, MIPEP, MIPOL1, MKI67, MKNK2, MLEC, MLLT1, MLXIP, MME, MMP10, MMP2, MMP7, MMP9, MOK, MPC2, MPPED2, MROH8, MRPS25, MS4A6A, MS4A8, MSR1, MT1F, MTA1, MTSS1, MUC1, MX1, MX2, MXI1, MYADM, MYBPC1, MYC, MYL12A, MYO1B, MYO6, MYOF, NAA20, NBN, NCDN, NCOA1, NCOA2, NCOA3, NDRG1, NDUFS5, NDUFV3, NEDD4L, NEUROD1, NF1, NFIC, NFKB1, NFKBIA, NFYC, NKX3-1, NLRP1, NMT2, NOA1, NOS2, NPIPB6, NPR3, NR0B1, NR0B2, NR1D1, NR1D2, NR1H2, NR1H3, NR1H4, NR1I2, NR1I3, NR2C1, NR2C2, NR2E1, NR2F1, NR2F2, NR2F6, NR3C1, NR3C2, NR4A1, NR4A2, NR4A3, NR5A1, NR5A2, NR6A1, NRAS, NRIP1, NT5E, NTN1, NTN4, NUB1, NUBPL, NUCB1, OCLN, ODC1, OLFML2A, OLFML3, P2RX1, PABIR3, PABPC3, PALB2, PALM2AKAP2, PARD3B, PAWR, PCDHGA2, PCDHGC3, PCDHGC4, PCDHGC5, PCNA, PCNX1, PCP4, PDE9A, PDIA3, PDIA5, PEX10, PFKFB3, PGD, PGR, PHETA2, PHYH, PIAS1, PIAS2, PIGN, PIK3CA, PIK3CG, PITPNA, PITPNM3, PITX3, PJA2, PKNOX1, PLA2G7, PLAU, PLG, PLPP5, PLXNB1, PMAIP1, PMEPA1, POGZ, POLR2A, POLR2B, POLR2E, POLR2H, PON1, PPID, PPM1H, PPP1CB, PPP1R11, PPP1R12B, PPP1R3D, PPP1R3F, PPP1R9A, PPP2CA, PPP2R2C, PPP2R5E, PRAC2, PRDM2, PRKAA1, PRKACA, PRKACB, PRKACG, PRKAR1A, PRKAR1B, PRKAR2A, PRKAR2B, PRKCA, PRKCB, PRKCD, PRKCE, PRKCG, PRKCH, PRKCI, PRKCQ, PRKCZ, PRKD1, PRKD2, PRKD3, PRL, PROM1, PSAP, PSCA, PSMA7, PSMD13, PSMG1, PTEN, PTGIS, PTGS2, PTHLH, PTK7, PTPRD, PTPRK, PXT1, PYROXD2, RAB27A, RAB30, RAB4A, RALGAPA2, RALGPS2, RARA, RARB, RARG, RARRES2, RASGEF1A, RASSF1, RB1, RDH11, REEP1, REN, RERE, REXO2, RFC4, RFTN1, RFX1, RGS10, RGS7, RHBDD3, RHOB, RINT1, RNASE6, RNASEL, RNF14, RNF152, ROBO2, RPL18A, RPL23A, RPL39L, RPN2, RPS7, RTP4, RUNX1T1, RUNX2, RXRA, RXRB, RXRG, SACM1L, SAFB, SBF1, SCCPDH, SEC22C, SEC24D, SEC61G, SELE, SELENOP, SELENOS, SEPTIN2, SEPTIN5, SEPTIN9, SERPINA3, SERPINB5, SFMBT2, SH3BGR, SH3RF1, SH3YL1, SHB, SHBG, SHC1, SIK2, SIPA1L1, SIX2, SLAMF8, SLC13A5, SLC14A1, SLC25A26, SLC25A51, SLC29A3, SLC2A2, SLC33A1, SLC38A12, SLC43A1, SLC45A3, SLC4A1AP, SLC67A1, SLC8A1, SMAD4, SMAGP, SMARCC1, SMARCD1, SMCO4, SMOC1, SMURF2, SNRPB2, SNRPD3, SNX14, SOCS1, SOCS2, SOCS3, SORD, SOS2, SOX2, SPAG17, SPDEF, SPDYA, SPI1, SPIC, SPINK1, SPOCK1, SPON2, SRC, SS18L2, SST, ST14, ST6GAL1, STAT1, STEAP1, STEAP2, STEAP4, STK11, STK39, SUB1, SULT1E1, SUPT20H, SUPT7L, SUSD6, SYN3, SYNCRIP, SYNGR2, TADA3, TAF12, TAF9B, TANK, TASOR2, TBC1D17, TBC1D5, TBCK, TBP, TCAF1, TCF21, TECPR2, TEKT1, TENM1, TENT4B, TF, TFAP2C, TFDP1, TFF1, TFF2, TFF3, TGFA, TGFB1, TGFB1I1, TGFB2, TGFB3, TGFBR1, TGFBR2, THBS2, THUMPD1, TIMP3, TLCD1, TLE1, TLX2, TMBIM6, TMC4, TMCC1, TMED10, TMED2, TMEM140, TMEM169, TMEM260, TMEM45B, TMEM86B, TMPRSS2, TMT1A, TNF, TNFSF10, TNFSF11, TOMM40L, TOMM5, TP53, TP53I3, TP53INP2, TP63, TPD52, TPM1, TPM2, TPP2, TPRG1, TRAPPC5, TRIM25, TRO, TRPC4, TRPC6, TRPS1, TSC22D1, TSC22D3, TSPAN13, TSPAN31, TTC21B, TTL, TTLL12, TTLL3, TUBA3E, TUFM, TUT7, TWIST1, TXNDC12, TXNDC17, TYK2, UAP1L1, UBE2D2, UBE2G1, UBE2J1, UBE2L6, UBFD1, UCHL1, UFC1, UGDH, UGT2B15, UGT2B17, UGT2B28, UGT2B7, UNC13A, UNC5A, USP12, USP21, USP39, USP47, USP9X, USP9Y, VCAM1, VCL, VCP, VDR, VEGFA, VPS13B, VSIG2, WAPL, WDR3, WDR4, WDR86, WFDC2, WFDC6, WNT2, WRAP53, WSCD1, WWOX, WWP1, XAF1, XRCC5, YIPF1, ZBED8L, ZBTB11, ZBTB35, ZC3H3, ZCCHC9, ZDHHC21, ZFAND6, ZFHX3, ZFP91, ZFR, ZFX, ZFYVE21, ZKSCAN1, ZKSCAN8, ZMYM2, ZMYND11, ZMYND8, ZNF140, ZNF146, ZNF165, ZNF219, ZNF24, ZNF267, ZNF281, ZNF3, ZNF346, ZNF366, ZNF404, ZNF426, ZNF462, ZNF551, ZNF587, ZNF589, ZNF616, ZNF652, ZNF655, ZNF70, ZNF79, ZNF91, ZNFX1, ZRANB1, ZSCAN21, ZSCAN26, ZYX

Column: 1755-8794-4-68-S2.XLS-Table_S1-Unnamed_4
Caption: hybridization for DNA capturing followed by Illumina sequencing of the "whole Exome" target region (5**2**)  Additional file 2Tables S1-S3  Click here for file
Genes (1027): AADAC, ABCC4, ABCC8, ABHD12, ACOX1, ACP2, ACSL3, ACSM1, ACTA1, ACTB, ACTN1, ADAMTS17, ADCK2, ADH5, ADIPOQ, ADM, ADNP2, ADORA2B, AGMAT, AGR2, AGR3, AGTR2, AHR, AIG1, AIMP1, AIPL1, AK7, AKAP1, AKAP17A, AKAP9, AKR1C2, AKT1, AKT1S1, ALDH18A1, ALDH1A2, ALDH3B2, ALOX12, ALOX12B, ALOX15B, AMACR, AMELX, AMH, AMPD3, ANAPC5, ANK3, ANKH, ANO7, ANP32E, ANXA2, ANXA3, ANXA4, ANXA5, ANXA7, APC, APOC1, AQP2, AR, ARFGAP2, ARFIP1, ARHGAP29, ARHGDIB, ARID1A, ARPC4, ASAP2, ASTN2, ATF2, ATG16L1, ATL2, ATM, ATP2A2, ATP5F1A, ATP5PB, ATP5PD, ATP5PF, ATP6V1G1, AZGP1, B2M, B3GALT5, BACE2, BAG1, BAG5, BAK1, BANK1, BAX, BCL2, BCL2L1, BCL6, BCL6B, BICD1, BIRC2, BIRC3, BMP6, BMPR1B, BRAF, BRCA1, BRCA2, BRWD1, BTBD6, BTF3L4, BZW1, C10orf90, C1QTNF3, C1orf116, CABIN1, CACNA1D, CADPS, CALCB, CALD1, CAMKK2, CAMTA2, CANT1, CASP1, CASP3, CASP7, CAV1, CAV2, CCDC149, CCDC152, CCL2, CCL20, CCND1, CCR1, CD163, CD164, CD44, CD5, CD82, CDC27, CDH1, CDH10, CDH12, CDH13, CDH18, CDH19, CDH2, CDH20, CDH7, CDH8, CDH9, CDK14, CDK2, CDK3, CDK4, CDK5, CDK6, CDK7, CDK8, CDK9, CDKN1A, CDKN1B, CDKN1C, CDKN2A, CDKN2B, CDKN2C, CDKN3, CEBPA, CELF4, CFL2, CGA, CHD8, CHEK2, CHGA, CHGB, CHRD, CHRM3, CHST1, CINP, CLDN3, CLDN8, CLN3, CLU, CNOT3, CNTF, COA8, COL1A1, COL3A1, COL6A1, COL9A2, CPA2, CPNE3, CPNE4, CPSF6, CREB3L4, CREBBP, CRIP2, CRISP3, CRYGD, CRYL1, CSDC2, CSTPP1, CTBP2, CTNNB1, CUX1, CYB561A3, CYB5A, CYB5R4, CYC1, CYP11A1, CYP17A1, CYP1B1, CYREN, DAB2IP, DAPK1, DBN1, DCAF6, DDX5, DEF8, DENND1C, DES, DGKG, DHCR24, DIAPH3, DKK3, DLG2, DMPK, DNAH3, DNAJC16, DNAJC5, DNASE2B, DROSHA, DSC2, DSCAM, DST, DZIP3, E2F1, E2F3, E2F8, ECE1, EDN1, EDNRA, EDNRB, EEF2, EFCAB10, EGF, EGFR, EGR1, EGR3, EHF, EIF4A2, EIF4G3, EIF5, ELAC2, ELF1, ELF2, ELF3, ELF4, ELF5, ELK1, ELK3, ELK4, ELL, ELOVL2, EMC3, EME1, EN1, ENO1, ENO2, ENO3, EP300, EPB41L4B, EPCAM, EPHA1, EPHB2, EPHX1, EPPIN, ERBB2, ERBB3, ERBB4, ERF, ERG, ERVW-1, ESR1, ESR2, ETFDH, ETFRF1, ETS1, ETS2, ETV1, ETV2, ETV3, ETV4, ETV5, ETV6, ETV7, EVA1C, EWSR1, EXOC4, EXOC5, EXOSC3, EXOSC8, EZH1, EZH2, F8A1, FAAP20, FAM107A, FAM3B, FASLG, FASN, FBXL8, FBXO10, FBXW7, FEV, FGF1, FGF10, FGF11, FGF12, FGF13, FGF14, FGF16, FGF17, FGF18, FGF19, FGF2, FGF20, FGF21, FGF22, FGF23, FGF3, FGF4, FGF5, FGF6, FGF7, FGF8, FGF9, FGFR1, FGFR2, FGFR3, FGFR4, FH, FHIT, FICD, FKBP5, FLI1, FLNA, FLNC, FLOT1, FLOT2, FN1, FNIP2, FOLH1, FOXF2, FOXO1, FOXP1, FRK, FRMD4A, FUS, GABPA, GADD45A, GALNT17, GALNT7, GAP43, GAR1, GDF15, GET1, GFAP, GFUS, GGNBP2, GGT1, GHR, GJA1, GJB7, GLB1L2, GLCCI1, GLG1, GLI1, GLYATL1, GNL3, GNRH1, GP1BB, GPATCH8, GPR160, GPR3, GRB10, GRK1, GRP, GSAP, GSTA3, GSTP1, GTF2I, GTF3C6, GUSB, H3-3B, HDAC1, HDLBP, HEATR3, HEPHL1, HIF1A, HIP1, HIVEP2, HK2, HK3, HMGN1, HNRNPA2B1, HNRNPD, HOOK1, HOXA1, HOXA9, HOXB13, HPS1, HRAS, HSD17B6, HSF4, HSP90AB1, HSP90B1, HSPA1A, HSPA1L, HSPA6, HSPB1, HSPD1, HSPE1, HSPH1, HTR1E, IFNG, IFNL1, IFRD1, IFT43, IGF1, IGF1R, IGF2, IGF2R, IGFBP1, IGFBP2, IGFBP3, IGFBP4, IGFBP5, IGFBP6, IGFBP7, IL12A, IL1A, IL1B, IL2, IL24, ILK, INHA, INO80C, INPP4A, INPP4B, INS, INSL4, INSR, IPO8, IREB2, IRS1, IRS2, IRX6, ITGA1, ITGA11, ITGA2, ITGA5, ITGA6, ITGAD, ITGB4, ITGBL1, JAG1, JAK3, JUN, KCNN2, KCTD14, KDM4A, KHDRBS3, KIAA0319L, KIAA0753, KIAA1191, KITLG, KLF6, KLHL21, KLK1, KLK10, KLK11, KLK12, KLK13, KLK14, KLK15, KLK2, KLK3, KLK4, KLK5, KLK6, KLK7, KLK8, KLK9, KMT5B, KNG1, KRABD5, KRAS, KRT1, KRT17, L1CAM, LAGE3, LAMC3, LARP4B, LCA5L, LEP, LGR4, LHCGR, LHX2, LMNA, LMOD1, LRFN1, LRIG1, LRP1, LRPAP1, LRRC59, LRRN1, LUC7L2, LZTS1, MACROH2A2, MAD1L1, MAF, MAOA, MAP2K4, MAP2K5, MAP3K1, MAP3K5, MAP7, MAPK1, MAPK10, MAPK11, MAPK12, MAPK13, MAPK14, MAPK15, MAPK3, MAPK4, MAPK6, MAPK7, MAPK8, MAPK9, MASP1, MBOAT2, MCCC1, MCCC2, MCEMP1, MCM7, MCTP2, MED13L, MED31, MED9, MET, MIB1, MICA, MID1, MID2, MINDY2, MIPEP, MIPOL1, MKI67, MKNK2, MLEC, MLLT1, MLXIP, MME, MMP10, MMP2, MMP7, MMP9, MPC2, MPPED2, MROH8, MRPS25, MS4A6A, MS4A8, MSMB, MSR1, MT1F, MTA1, MTSS1, MUC1, MX1, MX2, MXI1, MYADM, MYBPC1, MYC, MYL12A, MYO1B, MYO6, MYOF, NBN, NCDN, NCOA1, NCOA2, NCOA3, NCOA4, NDRG1, NDUFS5, NDUFV3, NEDD4L, NEUROD1, NF1, NFIC, NFKB1, NFKBIA, NFYC, NKX3-1, NMT2, NOA1, NOS2, NOX5, NPR3, NR0B1, NR0B2, NR1D1, NR1D2, NR1H2, NR1H3, NR1H4, NR1I2, NR1I3, NR2C1, NR2C2, NR2E1, NR2E3, NR2F1, NR2F2, NR2F6, NR3C1, NR3C2, NR4A1, NR4A2, NR4A3, NR5A1, NR5A2, NR6A1, NRAS, NRIP1, NT5E, NTN1, NTN4, NUB1, NUBPL, NUCB1, OCLN, ODC1, OLFML2A, OLFML3, P2RX1, PABIR3, PABPC3, PALB2, PALM2AKAP2, PARD3B, PAWR, PCDHGA12, PCDHGC3, PCDHGC4, PCDHGC5, PCNA, PCNX1, PCP4, PDE9A, PDIA3, PDIA5, PEX10, PFKFB3, PGD, PGR, PHETA2, PHYH, PIAS1, PIAS2, PIGN, PIK3CA, PIK3CG, PITPNA, PITPNM3, PITX3, PJA2, PKNOX1, PLA2G7, PLAU, PLG, PLPP5, PLXNB1, PMAIP1, PMEPA1, PNLIPRP2, POGZ, POLR2A, POLR2B, POLR2E, POLR2H, PON1, PPID, PPM1H, PPP1CB, PPP1R11, PPP1R12B, PPP1R3D, PPP1R3F, PPP1R9A, PPP2CA, PPP2R2C, PPP2R5E, PRAC2, PRDM2, PRKAA1, PRKACA, PRKACB, PRKACG, PRKAR1A, PRKAR1B, PRKAR2A, PRKAR2B, PRKCA, PRKCB, PRKCD, PRKCE, PRKCG, PRKCH, PRKCI, PRKCQ, PRKCZ, PRKD1, PRKD2, PRKD3, PRL, PROM1, PSAP, PSCA, PSMA7, PSMD13, PSMG1, PTEN, PTGIS, PTGS2, PTHLH, PTK7, PTPRD, PTPRK, PXT1, PYROXD2, RAB27A, RAB30, RAB4A, RALGAPA2, RALGPS2, RARA, RARB, RARG, RARRES2, RASGEF1A, RASSF1, RB1, RDH11, REEP1, REN, RERE, REXO2, RFC4, RFTN1, RFX1, RGS10, RGS7, RHBDD3, RHOB, RINT1, RNASE6, RNASEL, RNF115, RNF14, RNF152, ROBO2, RPL18A, RPL23A, RPL39L, RPN2, RPS7, RTP4, RUNX1T1, RUNX2, RXRA, RXRB, RXRG, SACM1L, SAFB, SBF1, SCCPDH, SEC22C, SEC24D, SEC61G, SELE, SELENOP, SEPTIN5, SEPTIN9, SERPINA3, SERPINB5, SFMBT2, SH3BGR, SH3RF1, SH3YL1, SHB, SHBG, SHC1, SIK2, SIPA1L1, SIX2, SLAMF8, SLC13A5, SLC14A1, SLC25A26, SLC25A51, SLC29A3, SLC2A2, SLC33A1, SLC38A12, SLC43A1, SLC45A3, SLC4A1AP, SLC67A1, SLC8A1, SMAD4, SMAGP, SMARCC1, SMARCD1, SMCO4, SMOC1, SMURF2, SNRPB2, SNRPD3, SNX14, SOCS1, SOCS2, SOCS3, SORD, SOS2, SOX2, SPAG17, SPDEF, SPDYA, SPESP1, SPI1, SPIB, SPIC, SPINK1, SPOCK1, SPON2, SRC, SRD5A2, SS18L2, SST, ST14, ST6GAL1, STAT1, STEAP1, STEAP2, STEAP4, STK11, STK39, SUB1, SULT1E1, SUPT20H, SUPT7L, SUSD6, SYN3, SYNCRIP, SYNGR2, TADA3, TAF12, TAF15, TAF9B, TANK, TASOR2, TBC1D17, TBC1D5, TBCK, TBP, TCAF1, TCEAL6, TCF21, TECPR2, TEKT1, TEN1, TENM1, TENT4B, TF, TFAP2C, TFDP1, TFF1, TFF2, TFF3, TGFA, TGFB1, TGFB1I1, TGFB2, TGFB3, TGFBR1, TGFBR2, THBS2, THUMPD1, TIMP3, TLCD1, TLE1, TLX2, TMBIM6, TMC4, TMCC1, TMED10, TMED2, TMEM140, TMEM169, TMEM260, TMEM45B, TMEM86B, TMPRSS2, TMT1A, TNF, TNFSF10, TNFSF11, TOMM40L, TOMM5, TP53, TP53I3, TP53INP2, TP63, TPD52, TPM1, TPM2, TPP2, TPRG1, TRAPPC5, TRIM25, TRO, TRPC4, TRPC6, TRPS1, TSC22D1, TSC22D3, TSPAN13, TSPAN31, TTC21B, TTL, TTLL12, TTLL3, TUBA3E, TUBB3, TUFM, TUT7, TWIST1, TXNDC12, TXNDC17, TYK2, UAP1L1, UBE2D2, UBE2G1, UBE2J1, UBE2L6, UBFD1, UCHL1, UFC1, UGDH, UGT2B15, UGT2B17, UGT2B28, UGT2B7, UNC13A, UNC5A, USP12, USP21, USP39, USP47, USP9X, USP9Y, VCAM1, VCL, VCP, VDR, VEGFA, VPS13B, VSIG2, WAPL, WDR3, WDR4, WDR86, WFDC2, WFDC6, WNT2, WRAP53, WSCD1, WWOX, WWP1, XAF1, XRCC5, YIPF1, ZBED8L, ZBTB11, ZBTB35, ZC3H3, ZCCHC9, ZDHHC21, ZFAND6, ZFHX3, ZFP91, ZFR, ZFX, ZFYVE21, ZKSCAN1, ZKSCAN8, ZMYM2, ZMYND11, ZMYND8, ZNF140, ZNF146, ZNF165, ZNF219, ZNF24, ZNF267, ZNF281, ZNF3, ZNF346, ZNF366, ZNF404, ZNF426, ZNF462, ZNF551, ZNF587, ZNF589, ZNF616, ZNF652, ZNF655, ZNF70, ZNF79, ZNF91, ZNFX1, ZRANB1, ZSCAN21, ZYX
